Paper: PMC10251885
Gene lists read by software from the paper's tables and supplementary files (Rummagene). Names were converted to human gene symbols, whatever the organism studied; row order is not kept.

Column: cancers-15-02977.nxml--Symbol
Caption: TGF-β. In addition, 37 of 968 genes increased by DSS and decreased by TTI-101 (**Table 2**)  List of genes associated with inflammatory bowel diseaseALBATP4BBPIC19orf57CCL17CD80CRPCSF2RBCXCL2CXCL3GABRB2GABRR2GABRR3GIPRGPER1GRIN2DICOSLG/LOC102723996IL7IL25IL1BIL1RL1IL3RAIRF5LTFLY6EMMP2ORMDL3PDCD1LG2PPP2R2BSLC24A4SLC6A3SLPISNX20TGFB1TNFTNFSF8TREM1
Genes (36): ALB, ATP4B, BPI, BRME1, CCL17, CD80, CRP, CSF2RB, CXCL2, CXCL3, GABRB2, GABRR2, GABRR3, GIPR, GPER1, GRIN2D, IL1B, IL25, IL33R, IL3RA, IL7, IRF5, LTF, LY6E, MMP2, ORMDL3, PDCD1LG2, PPP2R2B, SLC24A4, SLC6A3, SLPI, SNX20, TGFB1, TNF, TNFSF8, TREM1
